Paper: PMC8372199
Source: Rummagene, which extracts columns of genes from supplementary tables. Genes are given as human symbols even where the study used another organism, and not in the table's order.

Column: v1.xml-Table_1-Gene
Genes (9): AGTR1, SAMHD1, SPON2, ANXA6, FKBP5, GASK1B, ANGPTL1, GLUL, COL6A1
